Paper: PMC5251210
Gene lists read by software from the paper's tables and supplementary files (Rummagene). Names were converted to human gene symbols, whatever the organism studied; row order is not kept.

Column: 13045_2016_383_MOESM3_ESM.docx-0-Genes
Genes (8): GAPDH MT1M MT1B MT1H MMP9 MT1F MT1X MT1G

Column: 13045_2016_Article_383.nxml--Symbol
Caption: incubated with the DC-SIGNR protein or control IgG for 4 h. A total of **1**  Up-regulated and part of non-dysregulated genes by DC-SIGNR stimulated of LoVo cellsMT1MMT1BMT1GMT1HMT1XMT1FCA9METDRG1SMAD7SMAD2SMAD4MMP11MMP14MMP28TIMP2TIMP4CD44MTA1PTENMTSS1LMYCMYCL1MYCBPNME1S100PVEGFAHPSESYK
Genes (29): SYK SMAD7 CA9 HPSE MTA1 TIMP2 SMAD4 TIMP4 MT1G MMP14 DRG1 NME1 MTSS2 PTEN CD44 MT1F MMP11 S100P MYCL MT1M MT1H MYC SMAD2 MMP28 MT1B MET MT1X MYCBP VEGFA
